Paper: PMC8576174
Source: Rummagene, which extracts columns of genes from supplementary tables. Genes are given as human symbols even where the study used another organism, and not in the table's order.

Column: Table1.DOCX-0-Antibody
Caption: Click here for additional data file
Genes (9): ACE2, CD38, CD4, CD68, CD8A, GATA3, IFNG, TMPRSS2, VEGFA
